Gene lists read by software from the paper's tables and supplementary files (Rummagene). Names were converted to human gene symbols, whatever the organism studied; row order is not kept.

Genes (13): ATP5PF, C2, C3, C4A, C5, C6, C7, F2, F3, F5, F7, SLC10A4, SLC10A7
Column: pone.0200428.s001.xlsx-TableS1-Unnamed_1
Caption: in the BAL and 11 in the plasma samples (Fig 1A and 1B and **S1 Table**)  Total number of sequencing reads per viral strain identified in BAL and plasma samples of LTRs and healthy controls.(XLSX)  Click here for additional data file

Paper: PMC6034876
